Gene lists read by software from the paper's tables and supplementary files (Rummagene). Names were converted to human gene symbols, whatever the organism studied; row order is not kept.

Genes (58): PTPRD, NTRK2, DNMT1, AKT2, ABCE1, MMP14, TRIM23, DSC2, NOTCH2, PHLPP2, MACC1, OGA, SIAH1, WDR37, MMP9, TCF7L1, YRDC, BRAF, VAC14, LHX1, MAPK7, DLX5, MYB, MED13, ERBB3, RIN2, IFIH1, SMAD3, HNRNPA2B1, HDAC4, CCNA2, KLF11, PTEN, KEAP1, PIK3R1, SEPTIN7, ATXN7L1, RUNX2, MYC, UBXN1, SHC1, APOOL, SCD5, NET1, ELMO2, ZFPM2, COL5A2, RASSF2, MTDH, NR0B2, EDC3, MMP2, GATA3, IL4, ZEB2, BCL2, KLHL20, SHROOM3
Column: PATH-270-468-s001.xlsx-Table_S2-Unnamed_2

Paper: PMC13728816
